Paper: PMC8962666
Source: Rummagene, which extracts columns of genes from supplementary tables. Genes are given as human symbols even where the study used another organism, and not in the table's order.

Column: fphar-13-816036.nxml--Enzyme_source
Caption: (2007a) and Mao and Tay (2016) found that North Wu Wei Zi extract inhibited CYP**3**  Inhibitory of main CYP450 isoform activity by the major schisandra lignansHLMCYP3A4CYP3ACYP2C19RLMCYP2E1CYP2C9CYP2D6
Genes (6): CYP2C19, CYP2C9, CYP2D6, CYP2E1, CYP3A4, OSBP2
